Gene lists read by software from the paper's tables and supplementary files (Rummagene). Names were converted to human gene symbols, whatever the organism studied; row order is not kept.

Genes (56): ADGRV1, AHI1, ANKS6, ARL13B, ARL6, B9D1, B9D2, BBIP1, BBS1, BBS10, BBS12, BBS2, BBS4, BBS5, BBS7, BBS9, C2CD3, CDH23, CEP104, CEP120, CEP164, CEP41, CEP83, CLRN1, CSPP1, DCDC2, DDX59, DYNC2H1, DYNC2I1, DYNC2I2, EVC, GLIS2, HARS1, IFT122, IFT27, IFT43, IFT80, IFT81, INPP5E, INVS, KATNIP, KIF14, KIF7, LZTFL1, MYO7A, NEK1, NEK8, PCDH15, PDE6D, TCTN1, TMEM237, TRIM32, TTC8, USH1C, USH1G, WDPCP
Column: v2.xml-Table_1-OMIMdisease

Genes (47): ADGRV1, ALMS1, ARL13B, B9D1, B9D2, BBS1, BBS12, BBS2, BBS4, BBS5, BBS7, C2CD3, CC2D2A, CDH23, CEP104, CEP41, CLRN1, CPLANE1, CSPP1, DCDC2, DDX59, DYNC2H1, DYNC2I1, DYNC2I2, HARS1, IFT140, IFT172, IFT43, IFT52, IFT54, IFT57, IFT80, IFT81, INPP5E, KIF14, KIF7, MYO7A, NEK1, NPHP3, PCDH15, PDE6D, TMEM138, TMEM216, TMEM231, TMEM237, USH1G, WHRN
Column: v2.xml-Table_1-Alias

Paper: PMC5334254
